Paper: PMC6423778
Source: Rummagene, which extracts columns of genes from supplementary tables. Genes are given as human symbols even where the study used another organism, and not in the table's order.

Column: 13287_2019_1209_MOESM1_ESM.docx-1-Gene
Caption: was obtained by the Southampton and South West Hampshire Local Research Ethics Committee (LREC 296**1**)  Table S1. List of primary MSC samples. Table S2. List of primers. Table S3. List of antibodies. Figure S1 Pluripotency marker staining of generated iPSC line from fMSCs and aMSCs as well as EB formation. Figure S2. Correlation coeficiency table. Figure S3 Cytokine membranes. (DOCX 2493 kb)
Genes (11): COX7A1, CXADR, DNMT3B, EFEMP1, ENPP2, EYA2, IGSF3, INHBE, LRATD2, RPL37A, TMEM119
